Paper: PMC3520976
Source: Rummagene, which extracts columns of genes from supplementary tables. Genes are given as human symbols even where the study used another organism, and not in the table's order.

Column: pone.0051295.s002.xls-Tab_S1B-Tab_S1B_List_of_known_transcription_factors_binding_eukaryotic_core_promoter_elements_and_their_orthologs_in_eighteen_species_including_five_oomycetes
Caption: predicted genes encoding the diversity of transcription factors in Phytophthora and related non-pathogenic species (**Table S1A**)  Predicted DNA binding domains, orthologs of known transcription factors and analyzed genomes in this study. (A) List of the identified DNA-binding domains in the predicted proteomes of the three analyzed Phytophthora spp. and four non-pathogenic sister taxa and their relative abundances. Domains were either derived from DBD (D) or manually added (M). (B) List of known transcription factors binding eukaryotic core promoter elements and their orthologs in eighteen species including five oomycetes. (C) Names, versions and sources of different eukaryotic proteomes that were used to define the orthologs of known transcription factors as well as the predicted transcription factor repertoire in Phytophthora spp.(XLS)  Click here for additional data file
Genes (7): NFYC TAF9 TAF2 GTF2B TAF6 TBP TAF1
